Paper: PMC3326004
Gene lists read by software from the paper's tables and supplementary files (Rummagene). Names were converted to human gene symbols, whatever the organism studied; row order is not kept.

Column: pone.0034012.s001.doc-0-Human_Proteins
Caption: and include the HOXC gene cluster which has an essential role in vertebrate development [19](**Table S1**)  A list of the potential orthologous genes between chicken and human on HSA 12 from 46 Mb to 60 Mb. (DOC)  Click here for additional data file
Genes (34): SLC4A8, SMUG1, ORMDL2, GLI1, DNAJC14, R3HDM2, CELA1, ASIC1, HOXC11, ASB8, PFKM, COQ10A, ESPL1, RNF41, ATF7, HOXC12, GALNT6, TMEM106C, C1QL4, SLC61A1, TFCP2, SENP1, PAN2, AAAS, PFDN5, PDE1B, VDR, HOXC9, HOXC13, MYG1, ATP5F1B, PCBP2, HOXC10, ANKRD33
